Gene lists read by software from the paper's tables and supplementary files (Rummagene). Names were converted to human gene symbols, whatever the organism studied; row order is not kept.

Genes (10): PGM3, KPNA1, VPS36, CD164, MALT1, BCL2, CASP10, STAT5B, RAB7A, ICOSLG
Column: mjae027_supplemental_file.pdf-1-Gene

Genes (9): TOX, ZBTB7B, PUM2, POFUT3, TUSC2, SYK, ARID4B, UBA5, PBXIP1
Column: mjae027_supplemental_file.pdf-2-NR3C1

Genes (6): PTPRC, PLCG2, HSPA9, IFIT2, OTULIN, NCBP2
Column: mjae027_supplemental_file.pdf-3-PSMC2

Genes (6): MARK3, FOXN3, SLIRP, EIF4G3, SRBD1, PMPCB
Column: mjae027_supplemental_file.pdf-7-ZFP90

Paper: PMC11736434
